Paper: PMC6453966
Source: Rummagene, which extracts columns of genes from supplementary tables. Genes are given as human symbols even where the study used another organism, and not in the table's order.

Column: 41467_2019_9018_MOESM4_ESM.xlsx-FDA_drug_targets_corr_matrix-Gene_Symbol; 41467_2019_9018_MOESM4_ESM.xlsx-FDA_drug_targets_corr_matrix-Latest_Gene_symbols-160707
Caption: Supplementary Data 2
Genes (290): PLG PRDX5 TLR2 PDE4D CES1 ADH1C TOP2A TPK1 MMP19 INSR ALOX5 PTGS1 HDAC1 FRK TUBB4B HMGCR F5 CA1 SNAP25 FCGR1A MMP9 DBH SERPIND1 PSMB10 MAP4 HDAC3 KCNN4 ABCA1 PDE4B FADS2 CD3D ITGA4 VDR TUBB1 F9 PRKAB1 DHODH YES1 GSR DPP4 CLCN2 GGPS1 CD2 DHFR AR CARTPT VEGFA MR1 POLB RET IMPDH2 TUBE1 FTH1 ALDH2 FN1 IKBKB ADH1B P2RY12 DDR2 GANAB CACNB3 FGA JAK1 ERBB2 PPARD COMT ABL1 MMUT SIGMAR1 FCGR2B ABAT CD3G CA2 MAP2K2 RRM1 ATP2C1 TOP1 VWF MAP1A F2 ICAM1 MMP13 NNMT FKBP1A CHD1 CPT2 C4B GANC FTL KEAP1 TUBA4A PSMD1 PSMB2 IMPDH1 ESR1 KCNMA1 CPT1A ADRA2A HMMR BCL2 RRM2 XDH EDNRA CA3 MMP12 ABCC8 LCK MME EGFR SLC6A1 PRLR PDE3A NOS3 MAPK3 ANXA1 HBB PDXK ADA CPS1 EPHA2 TYMS PTGIS SHMT1 CKMT2 FGF1 SERPINB2 CD33 MMP10 FADS1 F11 QPRT CD4 F7 HPRT1 ALAD SLC25A5 GUCY1A2 MMP23B PDE8B VEGFB IL1R1 PLA2G6 MAOB CCR5 IFNGR1 RARA MET PDE8A ERBB4 ITGAL KCNJ11 GSS FCER1G SLC12A2 GART TFPI MAP2 RAF1 PLIN3 MMP15 FASN M6PR PSMB8 MMP7 FDPS PSMB5 ATP1A1 HDAC6 ATP6V1B2 KCNA3 PLAUR GAMT MAPK1 POLE3 DNMT1 FGFR1 MTOR NFKB1 DPEP1 PDGFRA BLVRB RXRB CSF2RA FCER1A POLE4 GAA SLC25A6 PGR NPR2 IDE PLCL1 CAT FOLH1 PLA2G4A PDE10A METAP2 PNP POLE KIT JAK3 ITGB1 CACNA2D1 ABCC1 MAOA MMP14 RRM2B PDE4A JAK2 FLT1 DCK FCGR2A RPL3 APEX1 ITGAV ACE NR3C1 MMP3 BRAF ITGA2B SRC PROS1 RARG CD247 SCN4B ATIC RXRA C5 IGF1R PSMB9 SLCO2B1 F10 MAPK11 TBXAS1 GGCX PDGFRB PLA2G2A TUBB RFK TNFSF13B MMP1 LPL MTR SMS CRBN MMP11 CYP51A1 SIRT5 TPMT C3 IFNAR1 PLAU MMP2 TSPO HDAC2 PSMB1 CAMLG C4A SLC25A4 POLE2 SERPINE1 ANO1 CA4 FGF2 PRKAA1 POLA1 TOP2B ADK BCR UGCG CACNA2D2 CKB SLC12A4 SERPINC1 TUBG1 CD3E MS4A1 AOC3 MAP2K1 PDE7A SLC8A1 TLR7 PLAT PSMD2 PDE5A CCND1 PROC CD44 SQLE SOAT1 JUN
